Paper: PMC11850889
Source: Rummagene, which extracts columns of genes from supplementary tables. Genes are given as human symbols even where the study used another organism, and not in the table's order.

Column: 41467_2025_57184_MOESM3_ESM.xlsx-Sheet1-Supplmentary_Data_1_Summary_of_log-rank_test_p_value_for_85_genes
Genes (83): ALOX12 ARHGAP25 ARHGAP9 ATG16L2 BEST1 BIN2 BST1 C11orf21 C1orf162 CCL4 CCL5 CCNI2 CD300LB CD33 CD36 CD37 CDX2 CIROZ CLEC4E DPEP2 FASLG FCRL6 FGR GAB3 GMFG GOLGA8O HOXC4 HTRA4 IFI30 IL11RA ITGAX KLRC4-KLRK1 KLRK1 LAT LILRB3 MICAL1 MILR1 MMP9 MPP1 MS4A14 MYOM2 NCF4 NMRK2 NMUR1 NTNG2 NUTM2G PARP15 PARVG PGGHG PIK3R5 PLA2G7 PLCB2 PPP1R17 PRAM1 PRR33 PSTPIP1 PTGDR PYHIN1 RASGRP2 RASSF2 RGS2 S100A12 SDS SIGLEC1 SIGLEC15 SLC11A1 SLC24A4 SLC25A45 SLC6A7 SLFN12L SP140 SPTA1 STAT4 TDRD9 THEMIS2 TNFSF8 TRAF3IP3 TREML1 TRPV5 TSPAN32 UBASH3A XIRP1 ZAP70
